Paper: PMC6748072
Source: Rummagene, which extracts columns of genes from supplementary tables. Genes are given as human symbols even where the study used another organism, and not in the table's order.

Column: Table_4.xls-Supp_Table4-Supplementary_Table_4_Genes_differentially_expressed_when_comparing_LL_with_normal_T-cells
Caption: ≤ 0.005, fold change ≥2, the majority of which were upregulated in LL ( **Supplementary Table 4**)  Click here for additional data file
Genes (571): HAND1, FPR3, KRTAP10-10, NOTCH3, LMNA, EAF1, FREM2, CBFA2T3, RARRES1, C1QL2, ADAMTS5, APOE, ABCC8, CD36, GAB1, FXYD2, SLCO2B1, GABRR1, ADAMTS18, CDH10, ITGA11, DUX3, SIGLEC16, CYP8B1, FAM107A, SVEP1, ABCA6, DZIP1, UNC5A, OR2B2, HTRA1, MSI1, RORB, ZDHHC1, CD14, KCNF1, CSDC2, PLPP3, CLDN3, DLL4, C1S, CD209, SERPINA3, PIWIL3, APOC1, HOXC4, SNAP25, NEK5, FILIP1L, MAP1LC3A, TERF2IP, OR10K2, CALB1, STEAP3, DLX5, CLDN2, NR2E3, PLCXD3, CPVL, MTNR1B, WFDC10A, CCN1, XIRP2, RSPO1, OR6C65, PCDHGC4, NRXN2, C1QTNF7, ARL15, TJP1, L3MBTL4, SPANXB1, GLUL, RALGDS, OLFML1, HLA-DQB2, WIPF3, S100A1, CD1E, VWA1, LRIG3, KIRREL1, HTR2B, POU4F2, NRP2, ALDH3A1, SERPINA1, GREM1, MRPL1, PDZD2, SMAD9, HOXA7, IGFL3, ASGR2, CACNA2D3, ODAM, ABHD12B, INHBC, FZD7, NALF1, DNALI1, KRT6B, RGS17, NAV2, SLC26A3, NR2F1, KCNN3, GGTA1, DCLK1, RERG, TIMP3, A4GALT, SCARA3, MSRB3, LMOD1, FRRS1, GALNT16, OR8G1, RGMA, DENND2B, CST9, PLA2G2D, RTN1, CRYBB1, KRTAP4-4, PGM5, WNT7B, TMEM26, MEFV, P3H2, KCNJ6, LDB2, HOXC5, WFIKKN2, CGB2, ZNF793, OR14J1, HS3ST3A1, FGFR3, PEX5L, ZCCHC13, MRAP, DSC2, GAGE6, FIGN, S100A3, PPP1R1B, GPR176, GRM3, HOXB13, LRFN5, OR2J3, KCNB1, PLB1, RPP38, SPATA12, TEAD3, PPFIA2, SDC3, CX3CL1, FAM110D, TINAGL1, PCDH17, SMOC2, THBS2, SCGB1A1, GHR, SLC6A17, NID1, ANKRD45, SYNPO2, OR8D1, LPAR1, MTTP, GABRB1, SNAI2, SIGLEC8, OR5H14, TLR8, UNC79, RAG2, ROR2, NOX4, IGFBP5, BAZ1B, SLC18A1, LHFPL6, ORM2, SLC36A2, PLA2G7, SORCS1, STK32B, COL4A2, ACVRL1, OR1C1, CDX1, FILIP1, SCRG1, SPRR2F, HTR2A, EBF3, PEBP4, PKD1L2, MPDZ, BHLHE41, XCR1, OR2G3, HTR3D, ERVW-1, DLX1, F10, EFEMP1, SHANK3, FHL2, ADCY6, CEACAM20, SIGIRR, IRX6, SLC6A11, CXCL14, CSMD2, VNN1, DACT2, FXYD6, CELA3A, HOXC9, TMEM60, TIPE3, SEBOX, TMEM255A, ALK, LUZP4, IL1RAPL2, CLEC4G, MAGEA10, FRK, LIPG, DOK3, CP, RAMP2, SPHKAP, IGFL1, FAM43B, HLA-DQA2, STARD13, ANKS1B, LRRK2, CHRDL1, GNRHR, KCNMA1, KCNJ10, LHX6, DCN, MYOCD, THSD4, EPHA2, KIF17, OR51B5, FBLN1, ITIH5, ASCL2, CD300LG, GLT8D2, HOXA6, A2M, RSPO3, KRT6A, CMKLR1, PRICKLE1, AKR1C4, HOXD13, SULT1C3, COL1A1, PTGDS, ADCYAP1, FLRT2, KRTAP12-4, OR6B1, CRIM1, LSAMP, GCNT3, GHSR, OR51G1, FAM3D, LYVE1, CLEC14A, ZNF205, PKLR, PPIH, IL31RA, NAT8, ASB10, KPRP, GEM, F8, LOX, MAPK4, ANO5, SLC22A11, NXPH2, AGMO, EGFLAM, MMP12, MMP3, ALPL, DTNA, GLIS1, PALM, ZSCAN4, RNASE4, MFAP4, KCNT1, SCN2A, DIO2, ALDH1A1, PLTP, PLAC9, CYP2C19, GOLM1, HTRA4, OR56B4, TAFA5, VWA3B, LGI2, SPIC, SLC35D3, GUCY1A2, ABCC3, PRODH2, TRPM3, CDC42EP5, KCNJ5, NRSN1, NFATC4, DPPA2, FMO2, MAGOH, OR2T11, PPIC, NANOS2, SOD3, UNC13A, MRAS, PDPN, ERC2, NT5C1B, ABL2, CLEC4M, MECOM, IL1RAPL1, OR4M1, OPRPN, SNAP91, C1QA, ANKRD29, CARTPT, DSE, MFAP5, ADRA1B, UNC13C, KCNE4, TUBA3E, XKR5, PNLIPRP3, NFIB, KRTAP1-3, CDH11, NUPR1, C1QTNF5, MAP1LC3C, OR1L1, GSN, C1QB, THY1, CUEDC1, ZNF280A, PLD5, CALML3, PHACTR3, DPT, NME5, TAS1R1, DAPL1, CCDC80, FAM20A, CHRDL2, LRRTM4, CHRD, AMER2, IGFBP7, TMEM255B, SLN, MYO5B, TGM3, PTPN21, OR2B11, COMP, KIAA0319, CCN2, BNC2, CGNL1, FMO3, KCNJ8, MEOX2, KLK2, LGALS13, REG1B, EPHA3, SPRR1A, ASPA, TM4SF1, CLU, KCNN2, KRTDAP, FCRL2, SLC2A10, EFS, C9, MYH11, PCDHB9, IRX3, SYT15, GPR162, ZNF521, LY6H, LILRB5, COL3A1, NPSR1, SIGLEC15, PRRT2, ACMSD, RHOJ, IL18, RBP5, RNF150, SLC13A4, S100A7A, CSPG4, LHX1, NKX2-1, DEFB129, RASL12, CYP4F11, SORBS1, ABI3BP, LIFR, FN1, CDH5, MUSK, PRKD1, CACNA1E, REM1, TFF3, ITGA8, RAMP3, XKR4, SYTL4, TMTC1, TLR2, FA2H, TGM2, COL4A4, GLI2, LOXL4, FOXP2, FARP1, ZNF385D, C7, HOXC10, STOX2, PLOD2, A1CF, SHE, OR6T1, ATOH8, COL16A1, KRTAP10-3, CELSR1, EDNRA, ISLR2, LAMTOR2, SLC13A5, SLC1A3, FBN2, OR10V1, RET, SLCO2A1, KRT23, CCL21, GPR4, KRTAP19-6, EMILIN1, SPARCL1, ADCY2, ISLR, LPAR4, SDS, OR5F1, LAMB2, PRM2, GNG12, SBSPON, LAMA4, SLC30A4, HOXA13, MMP13, OR1K1, CDH13, FCN3, CA4, CXCL12, SLC7A10, EYA4, PPARGC1A, SULT2B1, ADAMTS14, CD180, DMRT3, HYAL1, PRRX1, WNT5A, BGN, TAPT1, STEAP4, OR3A3, LONRF2, SLC22A8, CDCA8, DAAM2, ETV1, APBB2, TMEM171, PANX3, GAS7, GAGE12I, APCDD1L, CRYBA1, CCL11, SHANK1, ANG, MADCAM1, SCARA5, KRTAP17-1, SPATA3, MICU2, GKN2, GPC6, ANTXR1, MTARC1, DEFB125, ANGPT2, CCDC107, CCN5, ST6GALNAC5, CSN3, MMP2, CDC42EP1, ABCA8, C3, AIRE, CAV1, COL1A2, PON3, FBN1, TNS1, DES, SOX11, FLNC, UQCRQ, APLNR, OR9I1

Column: Table_6.xls-Supp_Table_6-Unnamed_3
Caption: and other PTCL/NOS, we identified their target genes that were already biochemically validated ( **Supplementary Table 6**)  Click here for additional data file
Genes (192): ICAM1, CHEK1, SET, CCNF, ANLN, SMAD5, PLK1, TRAF6, SIRT1, HOXB7, MMP9, FANCA, ATAT1, IL6R, KIT, SPRY2, ST7L, TOP1, CCND3, STAT3, SIKE1, IRAK1, STAT1, EGFR, RHOA, LRP5, TAF9B, COPS8, L1CAM, CDKN1A, FASLG, TERF2, NEK6, CCNA2, PPARGC1A, SDHD, HSP90AA1, ATF6, JAG1, NUMB, ROCK1, NOTCH1, ITGA3, CD80, LFNG, CCNL1, NFAT5, CHUK, LAMC2, PPP2R5E, CDC14A, MYH2, CD40, PTGES2, EIF3J, NLK, HIP1R, FOXO3, HMGB2, COL3A1, CXCL8, RGS5, NOTCH2, CXCL12, CCND2, NFKB1, MEF2C, LDHB, LDHA, FANCM, PLAUR, CPM, CCNE1, PTGS2, PA2G4, NOS1, ARID3A, GLS, PRKCE, IRF1, PODXL, IER5, BCL2, WASF2, SLC11A2, HMGA2, CASP7, KIF22, MIF, CDH1, HNF1B, ALDH5A1, CDC25A, CARD10, CFH, FADD, DUSP1, MPL, IGF1, FGF2, CCND1, E2F3, POU4F2, FOXA1, BRCA1, CXCR4, IL13, MYH4, CCNE2, IL6, LAMP1, ERBB4, AGO1, IKBKB, PIK3R1, PTPN11, SOS1, SND1, FGF8, TLR2, MTA2, PTEN, HOXD10, STAT6, SLPI, TSC1, CNOT6L, RARB, MYH1, RAC1, HMGN2, FANCG, LRP2, SMC1A, KLF3, G6PC1, BRCA2, FGFR1, SOX2, FZD5, LIN28A, TNFRSF10B, SMN1, SMAD3, AURKB, GRB10, TMEM64, CXCR6, TLR4, BCLAF1, APAF1, FAF1, GJA1, ELAVL1, TNFAIP3, CD40LG, HIF1A, MT-CO2, LPAR1, FAS, CDKN3, SETD2, MT2A, HES1, RHO, SMAD4, COXFA4, TNFRSF11A, TWIST1, UHRF1, HOXB4, IGF1R, APP, SMAD2, CCL5, VEGFA, WNT1, MYB, XIAP, RNF11, TGFB1, WEE1, EZH2, ERBB2, FBXW7, MYCN, ARHGEF19, DICER1, COL4A2, MCM3, IRAK2, DDR1

Column: Table_2.xls-SuppTable2-Supplementary_Table_2_Genes_discriminating_LL_and_other_PTCL_NOS
Caption: upregulated in LL. These genes clearly discriminated the two settings ( Figure 2C ; **Supplementary Table 2**)  Click here for additional data file
Genes (395): GAL3ST1, GLOD4, GSN, CSNK1E, CAP1, ZBTB33, MMP9, FLCN, CPVL, TEX13A, HSPB7, CHAF1B, UBXN2A, SCGB1D4, PNPLA7, GALNT15, AMN, COL4A6, FNDC8, TOMM34, DND1, TCF7, FMNL1, MAP3K20, PCNT, PPAN, ZMIZ2, ZNF10, CCDC88A, FBN3, OR5M11, PTGIS, H3C7, UNC13A, RUVBL1, MARCHF10, OR6K2, PCDH17, CNIH3, FITM1, ZSCAN2, SRMS, MT1A, NUP43, COX19, SLC26A11, OR51S1, MSH6, INSL6, SERTAD3, KCNIP2, PXMP2, DAND5, GUCY1A2, RABGAP1, NLRP9, MFSD11, TSLIG3C, MRPL14, TLR8, PLLP, CLN6, AP2S1, WNT7B, OR4M1, SCARF1, ASPA, PMM2, CCL26, OLFML3, FKBP1A, PPP1R11, FA2H, PPP1R14B, HOXB13, EME2, DCBLD1, TACSTD2, PRTFDC1, B3GALNT1, GPR153, STT3A, SURF2, EIF4A3, BTN1A1, ADCY6, TIMP4, GPA33, RRH, IBTK, UNKL, LRFN5, HPSE2, LRP1, CDCP2, NPRL2, STARD10, SCN1B, GATAD2B, CTF1, ZNHIT3, ZNF644, PTPN21, CAB39, MT1X, NUPR1, ZNF404, SLC23A1, BIN2, MYH7B, RNASE4, BIRC6, KCNA1, CHMP2B, ISX, MAF1, MSI2, GHRL, SMR3B, ARF3, PBOV1, MVD, CBFB, IGSF11, LIX1L, WFDC6, MAPK4, OSBP, ZW10, SF3B2, H2AZ1, SLC2A1, DHODH, BZW2, FOXE1, PTCD1, HERPUD1, SLC35F4, CENPN, HNRNPL, RNF19B, QSOX2, GAGE12I, ACADSB, RFX2, DOCK11, CARS1, TCF7L1, G0S2, DCP1B, MYBPHL, ABCC11, ZNF395, ACIN1, LRIG3, HSPD1, ZNF284, IGFBP2, APOE, TMEM120B, SLC30A4, PATJ, OR6T1, CST2, PRPF18, SULT1A3, GPRIN3, FAHD1, PRR19, SERPINA1, GPR4, MEX3B, EIF4G1, UBA1, TMIE, IER5L, NRSN1, ANKFN1, IL9, ARHGEF3, KIF3B, OVCA2, ZNF100, AADAC, SCGB1A1, MBTPS1, DQX1, GRM3, CD276, MT1H, LELP1, RFWD3, ACP5, PIWIL2, CNTNAP1, KRTAP10-12, SRGAP2, OAT, SMN1, ASF1B, RBM45, TENM1, SOX10, CSTF2, DUSP9, HARBI1, TSPYL4, XAGE5, ATG2A, IGSF3, RBM12B, CXCR4, TYW2, APBB3, CCNA1, KRT19, CYP27A1, TRAK1, PGAP1, POGLUT2, UNC5B, WASF2, SLC7A13, GADL1, PPP3CB, RAB27A, HTRA4, IFNL2, SSX1, NKD1, RAB12, SFTPC, ZDHHC7, ZNF554, ANGPTL1, NR5A1, USP43, SH3BP5, THSD4, LRRC37B, CCDC28A, VAMP2, THPO, ATP6V0E1, OLIG3, ARRB2, KLF15, GNG11, GAB2, MDH1B, NDRG2, DNAJA3, PPP2R2B, ELMO2, ASCL2, TMEM179, GMFB, ANAPC1, SRSF9, TAP2, LEMD2, NECAB3, F5, CEP120, NFKBIZ, OPRPN, MGLL, SLC36A1, HOXB5, RAB20, GALR3, ATP6V1F, GSK3B, CEP95, KLF16, MDM2, GSTT1, ZNF362, CAT, TMEM158, ATP8A2, COL4A1, ZNF677, TEX10, FTL, TMEM176B, CTSS, CMIP, MYLK3, CSE1L, TIGD1, KIF16B, DOK3, BRI3, ITIH5, EDAR, HDGFL1, TEKTL1, GRTP1, MCPH1, UBL4A, PIGZ, ASB6, P2RX6, ZNF669, SDK1, VRK2, GIPC3, UBC, FGFRL1, AP3M2, CPNE9, ADAMTS16, UTS2R, INSL4, FOXRED1, AMER2, MAP1LC3A, NEUROD4, METTL27, DEFB123, VDR, PCP4, TGM7, DSG4, CLEC4D, CYP3A4, MAGT1, SNX12, CASP14, PPP1R12B, CAPG, RTP2, RASA2, RAET1L, SHANK1, CTH, TMEM131L, TJP2, ATP2A3, NPM3, MPV17L, GPR157, CRYBG3, FCMR, KRT9, RPL41, OPN1SW, SMAD3, ATP2A2, PRPS1L1, IFNA14, SYT9, PRTN3, MADCAM1, TUB, ZNF132, CD151, FERMT2, GZMK, GNG13, LEFTY2, NOVA2, COX7B2, ETFA, GCDH, DDX5, DCLRE1C, OR8A1, ADAMTS5, PRDX5, BDKRB1, OSGEP, SNX27, HASPIN, GPR150, SCFD2, SEBOX, UBL4B, SLC32A1, ZNF385A, GAL, RNF19A, GNB2, ABHD11, IL11RA, SLC25A41, PPP1R1B, CAPS, LARS2, BANF1, RNH1, TMEM177, ARAP1, PITX3
